Paper: PMC3164905
Gene lists read by software from the paper's tables and supplementary files (Rummagene). Names were converted to human gene symbols, whatever the organism studied; row order is not kept.

Column: nihms313136.nxml--Unnamed_3
Caption: with five- or six-base pair spacers that can be cleaved in vitro by CCR5-224 (**Table 1**)  CCR5-224 off-target sites in the genome of human K562 cellsLower case letters indicate mutations compared to the target site. Sites marked with an ‘X’ were found in the corresponding in vitro selection dataset. ‘T’ refers to the total number of mutations in the site, and ‘(+)’ and ‘(−)’ to the number of mutations in the (+) and (−) half-sites, respectively. The sequences of the sites are listed as 5′ (+) half-site/spacer/(−) half-site 3′, therefore the (+) half-site is listed in the reverse sense as it is in the sequence profiles. K562 modification frequency is the frequency of observed sequences showing significant evidence of non-homologous end joining repair (see Online Methods) in cells expressing active ZFN compared to cells expressing empty vector. Sites that did not show statistically significant evidence of modifications are listed as not detected (n.d.), and K562 modification frequency is left blank for the three sites that were not analyzed due to non-specific PCR amplification from the genome. Supplementary Table S3 shows the sequence counts and P-values for the tested sites used to determine K562 modification frequency, and Supplementary Table S5 shows the modified sequences obtained for each site(+) half-siteCCR5 (coding)CCR2 (coding)BTBD10 (promoter)SLC4A8Z83955 RNADGKKGALNT13TACR3PIWIL2KCNB2CUBNNID1WWOXAMBRA1WBSCR17ITSNZNF462SDK1SPTB(coding)KIAA1680
Genes (18): ITSN1, CCR2, SDK1, SPTB, NID1, PIWIL2, WWOX, DGKK, GALNT13, AMBRA1, ZNF462, GALNT17, SLC4A8, BTBD10, KCNB2, CCR5, TACR3, CUBN
